Paper: PMC10064863
Gene lists read by software from the paper's tables and supplementary files (Rummagene). Names were converted to human gene symbols, whatever the organism studied; row order is not kept.

Column: fimmu-14-1098700.nxml--Gene_symbol
Caption: increased after treated with cisplatin. The specific changes of gene expression are shown in **Table 1**  The change of mRNA expression level in LUAD tissue, normal lung tissue and treated with CisplatinTumorGPR87NPY5RRTN4RL1SERPINB5SESN1SPATA18TLR10ZNF677
Genes (8): ABCA12, AQP9, BTG2, CYP7A1, FGF5, FGF7, FUT9, GLIPR1L2

Column: fimmu-14-1098700.nxml--Unnamed_4
Genes (8): GPR87, NPY5R, RTN4RL1, SERPINB5, SESN1, SPATA18, TLR10, ZNF677
